Paper: PMC11421336
Gene lists read by software from the paper's tables and supplementary files (Rummagene). Names were converted to human gene symbols, whatever the organism studied; row order is not kept.

Column: BLOODA_ADV-2024-012909-mmc1.pdf-1-Target_ab
Genes (18): CD4, CTLA4, CD80, CD27, CD19, CD86, CCR6, CD28, CD226, CD40LG, FAS, CD14, CD8A, IL17A, CCR4, ICOS, CCR7, CD70
